Source: Rummagene, which extracts columns of genes from supplementary tables. Genes are given as human symbols even where the study used another organism, and not in the table's order.

Genes (6): CD82 CRYBG1 DENND2B MMP11 SDCBP ST7
Column: Vetworld-13-1462.nxml--Genotype_1
Caption: ITS2, 16S rRNA, and the COI gene yielded 1, 10, and 31 genotypes, respectively (**Table-3**)  Performance of COI, 16S RNA, and ITS2 DNA marker used for genotyping of 62 H. dromedarii ticksFrancisella tul4ST2ST3ST5ST8ST9ST4St10ST7ST1ST6

Paper: PMC7429393
